Gene lists read by software from the paper's tables and supplementary files (Rummagene). Names were converted to human gene symbols, whatever the organism studied; row order is not kept.

Genes (7): HNF4A, KRT19, PECAM1, PTPRC, SMN1, SOX9, VIM
Column: mmc4.xlsx-Sheet1-Supplemental_Table_4_Antibodies
Caption: Supplementary Table 4

Paper: PMC8024983
